Paper: PMC2682674
Source: Rummagene, which extracts columns of genes from supplementary tables. Genes are given as human symbols even where the study used another organism, and not in the table's order.

Column: zdb1463.nxml--Unnamed_0
Caption: concentration intervals. Details of the WNT-signaling SNPs reaching P < 0.01 are given in **Table 2**  Top WNT-SNPs reaching P< 0.01 in three study meta-analysesTCF7L2SMAD3PRICKLE1FZD10DKK1SOX17FBXW11CSNK2A2CCND2BTRCPPARDSFRP2WNT2BDKK2CSNK1A1LNFAT5CAMK2D
Genes (17): CCND2, SMAD3, FZD10, PPARD, DKK2, NFAT5, CAMK2D, TCF7L2, BTRC, SOX17, WNT2B, CSNK2A2, FBXW11, PRICKLE1, SFRP2, CSNK1A1L, DKK1
